Paper: PMC12044660
Source: Rummagene, which extracts columns of genes from supplementary tables. Genes are given as human symbols even where the study used another organism, and not in the table's order.

Column: CAS-116-1339-s001.docx-2-gene
Genes (13): CERS3 DSP EGFR FRMD6 GRHL2 JAG1 JUP KLF5 KRT6A NAB1 SPINK5 TP63 VEGFA
